Paper: PMC9386268
Gene lists read by software from the paper's tables and supplementary files (Rummagene). Names were converted to human gene symbols, whatever the organism studied; row order is not kept.

Column: fmicb-13-906103.nxml--Unnamed_0
Caption: (Figure 3D). The size of wet microspheres was in the range of 2–3 mm (**Table 1**)  Encapsulation rate and particle size of microcapsules12345AC1AC2AC3AC4AC5AC6AC7AC8AC9
Genes (9): ADCY8, ADCY5, ADCY6, ADCY2, ADCY3, ADCY1, ADCY9, ADCY7, ADCY4
